Gene lists read by software from the paper's tables and supplementary files (Rummagene). Names were converted to human gene symbols, whatever the organism studied; row order is not kept.

Genes (6): C2 C3 C4A C5 C6 C7
Column: rsos160609supp1.docx-0-Client
Caption: Suplementary material

Paper: PMC5451786
